Paper: PMC7896350
Source: Rummagene, which extracts columns of genes from supplementary tables. Genes are given as human symbols even where the study used another organism, and not in the table's order.

Column: pnas.2021342118.sd01.xlsx-Sheet_1-SYMBOL
Genes (62): ALDH1L2, ATXN1, B3GNT9, BCL2, BEST1, BMP6, CD38, CD44, CDH11, CITED2, CNKSR1, CSNK1A1, CYSLTR1, DNAJC1, EGLN1, ERLEC1, FAM114A1, FGFR3, FNDC3B, FOS, FOXO1, IGF1, IGFBP1, ITGA5, ITM2C, JAG1, KLF4, KRAS, LGALS1, MAFB, MANF, MCL1, MET, MUC16, MYC, NCAM1, NFKB2, NOTCH1, NPM2, PDIA5, PERP, PINK1, PRDM1, PRDX4, PSME3, PTGS2, RBM47, RHBDF1, RRBP1, SDC1, SELENOS, SEZ6L2, SLC44A1, STAT3, TENT5C, TRAF3, UAP1, VEGFA, XBP1, XPO1, YES1, ZBTB20
